Source: Rummagene, which extracts columns of genes from supplementary tables. Genes are given as human symbols even where the study used another organism, and not in the table's order.

Genes (68): VDR, HDC, CASP2, RUNX1, CCND1, IL1B, CCNB1, CDKN1A, CLEC4G, IFITM3, CASP8, CLDN7, VEGFA, CDH5, CD36, ATF3, TIMP1, MYC, IVL, HBA2, CASP3, ZNF750, LAMA3, BDKRB2, TXN2, CDKN1C, PFKP, CDKN1B, BIRC5, MMP9, HBA1, HSPA8, CDX2, CD6, TRAF6, CAPN10, TIAL1, ODC1, ICAM3, CDH1, GPA33, IL6, FADD, HES1, DNASE1, CD14, TP53, CASP7, MMP2, KRT19, ING1, THBD, NANOG, CFLAR, WNT4, TCF4, HSPD1, GDF15, LAMA1, SOD1, RARA, LXN, CYP1A1, JAG1, PEA15, ALPI, TAGLN, ING4
Column: mmc1.docx-2-Target

Paper: PMC12340516
